Paper: PMC11604483
Source: Rummagene, which extracts columns of genes from supplementary tables. Genes are given as human symbols even where the study used another organism, and not in the table's order.

Column: mmc3.xlsx-Biomarker_details-Details_of_the_72_biomarkers_used_in_the_SRM-MS_assay
Genes (58): ALDH1A1, ALK, AR, AXL, CAT, CBL, CD274, CDK4, CDKN2A, CHGA, DHFR, DLL3, EGFR, ERBB2, ERBB3, ERBB4, ERCC1, FGFR1, FGFR2, FGFR3, FOLR1, FPGS, GART, GPNMB, HGF, HSP90AA1, HSP90AB1, IDO1, IGF1R, INSR, KRAS, KRT5, KRT7, MCL1, MET, MSH2, MSLN, MST1R, NCAM1, NQO1, RET, ROS1, RRM1, SLC29A1, SLFN11, SRC, STAT3, SYP, TACSTD2, TLE3, TP63, TTF1, TUBB3, TYMP, TYMS, UMPS, WT1, XRCC1
